Source: Rummagene, which extracts columns of genes from supplementary tables. Genes are given as human symbols even where the study used another organism, and not in the table's order.

Genes (732): FASN, CENPA, UPK3B, PLCD3, POU6F2, TCN2, NTRK2, LSP1, EPHA3, PTH1R, OSR1, CEBPB, TMEM119, HOGA1, RBPMS2, KCNN3, SACK1F, ITGA5, SOX8, FERMT1, PTPRU, EDNRB, P2RY8, DDIT4, C1QC, HS6ST2, COL24A1, MLXIPL, SACK1B, SACK1G, MKX, SH2D5, ITPKC, MMP19, ST14, S1PR3, TUBA3C, WNT5B, PLEKHH2, GPR4, PDPN, PODXL2, STK32A, CELF4, TUBA3D, PCNT, SPEF2, OGN, MATN2, PLA2G4F, EPN3, HAPLN1, ARHGAP28, ZNF596, PLTP, RARRES1, MYO7B, PNMT, PLEKHF1, SMIM1, IL33, SLC4A1, TMEM63C, C1QTNF1, ALOX15B, NF2, CNTNAP2, HPCAL4, GRXCR2, PI16, PLCE1, MX1, LRTM3, STAMBPL1, STAT4, TNMD, CYP4B1, ZMAT1, C4B, RNF157, OAS1, CMTM5, FGF14, TUBA1C, ALOX5, SLC52A3, BCL9L, MFSD2A, JAK2, SUN2, PHLDA1, GRIA2, SLC7A8, SAA1, SERPINF2, UBASH3B, AK5, EIF4EBP1, SHISA3, GRIP1, ELL2, ISLR, KCNK3, ZMYND12, ITGBL1, TLL2, CPXM2, ETNPPL, RGS9BP, AIF1L, GPR17, C1QTNF3, BOC, MPP3, ETNK2, CTAG2, ATP1A1, RIMS1, FCER1G, SCD, MYH6, ANPEP, COL21A1, ANOS1, G6PD, EDN1, RASL11B, NGF, HOPX, PLXNB1, HABP2, MXRA5, CAMKV, KERA, SYT7, STMN2, SIGLEC10, CRHBP, SNAP25, C16orf89, KCNT2, APLNR, DNAAF3, FIBCD1, TMT1B, LRRC8A, DIO2, FAM107A, ANKRD13A, KLHL4, ITPKA, GATM, PIM1, CA3, FCGR3A, CREB5, CDC50B, BEND6, HK3, PPL, THY1, TIPE3, LIPG, COMTD1, ZNF727, SLITRK4, CEBPD, C5AR2, SCN2A, ANGPTL4, LYPD1, IFIT2, ANKRD2, AGTR2, DLGAP1, SFRP1, TMEM233, SLC38A12, MARCO, GPSM1, ADH1B, ZNF711, XG, COL9A1, P2RX5, FNDC1, HYAL2, ADAMTS4, PTPRT, MYOT, TPST2, PLIN2, ADORA3, ITIH5, ADAMTS15, SULF1, COQ8A, IL33R, SLA, PERM1, C2CD4C, TIMP1, TLR2, SLC44A5, SDSL, SLC5A4, SYN2, SLC22A5, KLHL40, OGDHL, CDCP1, VGLL2, LRRC17, CALCB, ADAM22, GDF6, COL16A1, PCDH1, TUBA3E, TMEM71, CX3CR1, MOXD1, BCHE, SCN2B, IRX2, C1QTNF2, NTM, INKA2, KCNB1, ATOH8, ZNF579, NEB, NTNG2, LMCD1, TRPC6, KLHL13, UCHL1, GPIHBP1, THBS1, C1orf105, KCNH2, HAAO, SERTAD4, GNA14, MRC1, PNLDC1, AOX1, B3GNT5, MT1A, ZNF365, GDF7, C1QL1, SLC7A1, SELL, COL14A1, CREB3L1, NRK, NACC1, IL18R1, CHI3L1, CATSPERB, ACE, EDIL3, QSOX1, ELAVL4, HBA1, FMOD, RCC1, COL8A2, VAT1L, ASPN, NRXN2, CHST6, SSC5D, FREM1, FAM216B, CHI3L2, SSTR5, WNK3, TP63, NPPA, MYOZ1, HBB, CRLF1, MME, RAB33A, PER1, KIAA1549, TDRD9, SLC17A9, NALF1, LCN10, TKT, LOXHD1, GLT8D2, SELE, SFRP2, H1-3, NRTN, FCN3, CXCL14, CH25H, SULT1B1, PRF1, KLF15, TMEM132B, RGS7BP, ABHD18, ARPP21, IL34, LYVE1, APOA1, P3H2, S1PR2, RSAD2, LIMS2, EGR2, S100A8, CYP4A11, SLC25A34, SYTL2, C3, KIF5A, TLR7, CPAMD8, MED12L, PEBP4, SYT13, CTSK, DHRS7C, SPATA6L, ANKRD34C, SSTR2, OLFML1, AGTR1, AZIN2, HMGCS2, MAP3K6, SFRP4, OMD, LCN6, CLCF1, CYP1A1, C14orf132, CD83, FPR1, SLC25A18, SRCIN1, DACT1, ASPA, IL20RA, PLCH1, CD163, ARRDC2, CHDH, ABCB1, SAMD12, HAPLN2, CNTN4, KCNK5, COL22A1, TCEAL7, HAS2, ASIP, GPRASP1, SMTNL2, SUCNR1, PDE5A, ATRNL1, XRCC4, COL25A1, RAB7B, CNTN3, CUBN, CCNQ, DPYSL3, CYS1, OASL, LTBP2, RGS1, PLP2, NQO1, CRISPLD1, MX2, CHL1, HBA2, SREBF1, NME5, CASTOR2, SLC16A9, TENM4, ENDOG, LRP2, CHRDL1, STK38L, BRINP1, CHST7, CHGB, CRABP2, CPTP, RNASE6, LRP1B, ITLN1, SLC5A1, KCNJ3, SERPINE1, NT5E, GPAT2, EPN1, ITGAL, FLNC, QPCT, ALPL, CASKIN1, PRIMA1, NPTX2, SCARA3, KCNJ11, MZT2A, IFIT3, ALOX15, ECE2, TEAD4, BDNF, HMOX2, TMEM74, CNN1, ATP2A2, SCUBE2, EBP, EREG, RGS4, PCDH15, FMN1, SAMD11, GUCA1C, IP6K3, MTURN, ANGPTL5, TRIL, ABCG2, SIX1, FGR, PIK3R6, CSMD3, IFI44L, CTSC, SLC1A7, MYOC, PLPPR4, BCL6, FRZB, LEF1, LEPR, PIM3, SLC6A1, SLC38A5, RASD1, SLCO2A1, PI15, ECM2, NACAD, KIAA1755, FAP, PROB1, GTF2IRD1, PVR, BBS12, C1orf162, FLRT2, AQP3, TFRC, TPO, LYPD5, RHBDL3, SLC26A4, ATP1B2, SMOC2, EFNB1, KCNMB2, RAB5IF, IGSF10, GRIA3, SLC19A2, LUM, CD38, EFCC1, GALNT5, NUP62CL, GAS2L1, GDF10, SLC1A5, SIRPB2, GPC6, TMEM198, HAGHL, CDKN1A, AZGP1, MSS51, COL12A1, SVEP1, ASPG, TK1, RHBDF2, CSDC2, BCL2L1, INHBA, CARD9, GMPR, GINS3, MGST1, P2RY13, STEAP3, CACNA1H, RTL3, SLCO4A1, IL15RA, PIK3R5, NID1, DUSP23, FAM222A, ABCA10, SLCO4C1, GADD45B, PCBP3, HHIP, CAMSAP3, DPT, OXER1, CCDC169, GDF15, AEBP1, ACKR4, PLAGL1, TUBB4B, B3GALT5, NAP1L3, MYC, FURIN, WWC1, GALNT15, ZNF483, NPR3, IL17D, IGSF1, NDC80, FABP5, SLFN12L, STXBP2, LAPTM5, ADAMTS9, GLUL, LEFTY2, NRG1, SLC25A19, SNCAIP, F5, XIRP1, MT1X, DGKI, MAPK10, ANKRD33B, PROM1, MMP16, OPN4, INSYN1, SEMA6B, SOCS1, CAPN6, MS4A2, CRACD, NECTIN1, NALF2, TREM1, SERPINA5, ZNF703, SDK1, IL31RA, FCGBP, DACT2, MCF2L2, GABRB1, SLC4A8, GFPT2, PTN, CFH, PDE10A, MID1, ATP1B4, CLDN1, VWA5B1, CPM, PTGFR, CNKSR2, ST8SIA1, MBNL3, NSG1, C1QB, BACH2, TOP6BL, ACVRL1, ZBTB16, PAPLN, BMP7, ALOX5AP, APCDD1L, GPM6A, LRRN4CL, HRCT1, SLC11A1, GABRA4, TOGARAM2, RPL39L, FKBP5, MID1IP1, HIF3A, S100A10, SCG2, C10orf62, MSTN, KCNIP2, TMTC1, ELAVL2, LAD1, PACSIN1, COLEC10, C1QTNF7, SIGLEC9, JDP2, TSKU, VSIG4, ADGRD1, HK2, LILRA2, THBS4, B3GNT7, KCNS3, BAIAP2, ALG3, MMP11, PRRG4, RGCC, CA14, PTX3, MEFV, F2R, SLC29A2, SHISA2, SAMD9L, MNS1, ZNF865, F13A1, PAX8, ELF3, CCL11, FAT3, MDK, S100A9, GPX3, HCLS1, SEMA4B, DPYSL4, SIGLEC14, PPP2R2B, ADAMTSL1, CFAP251, GSG1L, GALK1, TTLL7, SACK1D, TIMP3, CHRDL2, SYT17, MOG, POR, ECT2L, OSGIN1, FOSL1, SESN3, HSPA6, KIT, MEST, SLC2A1, WNT9A, SNAI3, SMIM5, VSTM2L, TIMP4, UNC80, LCN12, SPC24, SYTL5, PLA2G2A, IL1R2, TINAGL1, GSTM5, CCDC86, F2RL2, SGPP2, PARVB, PHYHD1, NAALADL2, SEZ6L, NPY1R, ALDH1A2, EPHA5, COMP, TENT5B, PENK, ADM, CCDC80, PLA2R1, FPR2, MT1M, GABRB2, AREG, TNC, SCGN, MFAP4, MKNK2, GGT5, BLM, HERC5, SHISA4, HHAT, GNMT, MYO16, WDR62, ACKR1, SBK3, SNCA, ANTXR1
Column: NIHMS1837784-supplement-4.xlsx-SupplementaryTable3A-Unnamed_1
Caption: discovery rate [FDR]-corrected p < 0.05, and |log2[fold change]| ≥ 1; Figure 3C and **Table S3A**

Paper: PMC9534044
